Source: Rummagene, which extracts columns of genes from supplementary tables. Genes are given as human symbols even where the study used another organism, and not in the table's order.

Genes (118): AARS1, AATF, ABCF1, AGGF1, AKAP1, AKAP8L, APOBEC3C, AQR, BUD13, CPEB4, CPSF6, CSTF2T, DDX21, DDX24, DDX3X, DDX42, DDX51, DDX52, DDX55, DDX6, DGCR8, DHX30, DROSHA, EFTUD2, EIF3G, EIF4G2, EWSR1, EXOSC5, FAM120A, FASTKD2, FASTKD4, FMR1, FTO, FUS, FXR1, FXR2, GEMIN5, GNL3, GPKOW, GRWD1, GTF2F1, HLTF, HNRNPA1, HNRNPC, HNRNPK, HNRNPL, HNRNPM, HNRNPUL1, IGF2BP1, IGF2BP2, ILF3, KHDRBS1, KHSRP, LARP4, LARP7, LIN28B, LSM11, MATR3, METAP2, MTPAP, NCBP2, NIPBL, NOLC1, NONO, NPM1, NSUN2, PABPC4, PCBP1, PHF6, PPIL4, PRPF8, PTBP1, PUM1, PUM2, PUS1, QKI, RBFOX2, RBM15, RBM22, RO60, RPS11, RPS3, SAFB2, SBDS, SDAD1, SERBP1, SF3B1, SF3B4, SLBP, SLTM, SMNDC1, SND1, SRSF1, SRSF7, SSB, SUPV3L1, TAF15, TARDBP, TIA1, TRA2A, U2AF1, U2AF2, UCHL5, UPF1, UTP18, UTP3, WDR3, WDR43, WRN, XRCC6, XRN2, YBX3, YWHAG, ZC3H11A, ZC3H8, ZNF622, ZNF800, ZRANB2
Column: supp_078662.120_Supplemental_Table_S3.xlsx-001_quartile_combination_compar-target
Caption: Supplemental Material

Paper: PMC8208053
